Paper: PMC9272393
Source: Rummagene, which extracts columns of genes from supplementary tables. Genes are given as human symbols even where the study used another organism, and not in the table's order.

Column: mmc18.xlsx-S17_ST1DDs-Unnamed_5
Caption: and ST1D-induced ORs and -log10p (ML10P) values for each node across the two cohorts (**Table S17**)  Table S17. Severe type 1 diabetes drivers (ST1DDs) - full list, related to Figure 6Ratio of aggregate significant MT1D-induced and ST1D-induced HCT intersection analysis ORs and -log10p (ML10P) values for each node across the two cohorts (Table S16)
Genes (578): AFF1 AFF4 AGO1 AGO2 AHR AHRR APC AR ARID1A ARID2 ARID3A ARID4B ARID5B ARNT ARRB1 ASCL1 ASF1A ASH2L ASXL1 ATF1 ATF2 ATF3 ATF4 ATOH1 ATRX ATXN7L3 BACC1 BACH1 BACH2 BAP1 BARX1 BATF BATF3 BCL11A BCL11B BCL3 BCL6 BCL9 BCLAF1 BCOR BHLHE40 BMAL1 BMI1 BPTF BRCA1 BRCA2 BRD1 BRD2 BRD3 BRD4 BRD7 BRD9 BRF1 BRPF3 CASZ1 CBFA2T2 CBFB CBX2 CBX3 CBX4 CBX5 CCND2 CCNT2 CDC73 CDK12 CDK6 CDK7 CDK8 CDK9 CDKN1B CDX2 CEBPA CEBPB CEBPD CHAF1A CHAT CHD1 CHD2 CHD4 CHD7 CHD8 CLOCK CNOT3 CPSF3 CREB1 CREB5 CREBBP CRTC2 CSF1R CSNK2A1 CTBP1 CTBP2 CTCF CTCFL CTNNB1 CUL4A CUX1 CXXC1 DAXX DCP1A DCP2 DDIT3 DDX21 DDX5 DMC1 DNMT3A DNMT3B DOT1L DPF2 DUX4 E2F1 E2F3 E2F4 E2F6 E2F7 E2F8 EBF1 EBF3 EGR1 EHF EHMT2 ELF1 ELF3 ELK1 ELK3 ELK4 ELL2 EN1 EOMES EP300 EP400 EPAS1 ERCC2 ERF ERG ESR1 ESR2 ESRRA ETS1 ETV1 ETV2 ETV4 ETV5 ETV6 FGFR1 FIP1L1 FLI1 FOS FOSL1 FOSL2 FOXA1 FOXA2 FOXF1 FOXH1 FOXK1 FOXM1 FOXO1 FOXP1 FOXP2 FOXP3 FUS FXR2 GABPA GATA1 GATA2 GATA3 GATA4 GATA6 GATAD1 GATAD2A GATAD2B GFI1 GFI1B GLI2 GMEB2 GRHL2 GRHL3 GTF2B GTF2F1 GTF2I GTF3C2 GTF3C5 HAND2 HAP1 HBZ HCFC1 HDAC1 HDAC2 HDAC3 HDAC6 HEMK2 HEXIM1 HEY1 HIC1 HIF1A HIRA HMGB1 HMGB2 HMGN1 HMGN3 HMGXB3 HNF1A HNF1B HNF4A HNF4G HNRNPC HNRNPH1 HNRNPK HNRNPL HNRNPLL HNRNPUL1 HOXA4 HOXA6 HOXA9 HOXB13 HOXB8 HOXC5 HOXC9 HSF1 ICE1 IKZF1 IKZF3 ILF3 ING2 ING5 INO80 INSR INTS12 INTS13 INTS3 IRF1 IRF2 IRF3 IRF4 IRF8 ISL1 JDP2 JMJD1C JMJD6 JUN JUNB JUND KAT2A KAT5 KAT7 KAT8 KDM1A KDM2A KDM2B KDM3A KDM4A KDM4C KDM5A KDM5B KDM5C KDM5D KDM6A KDM6B KLF1 KLF10 KLF11 KLF4 KLF5 KLF6 KMT2A KMT2B KMT2C KMT2D LARP7 LDB1 LEO1 LIN9 LMNA LMNB1 LMO2 LMTK3 LYL1 MAFF MAFG MAFK MAPK1 MAX MAZ MBD3 MBD4 MCRS1 MECOM MECP2 MED1 MED12 MED26 MEF2A MEF2B MEF2C MEF2D MEIS1 MEN1 MGA MITF MLLT1 MLXIP MORC2 MTA1 MTA2 MTA3 MTOR MXI1 MYB MYBL2 MYC MYCN MYF5 MYH11 MYOD1 NANOG NCAPH2 NCBP1 NCOA1 NCOA3 NCOR1 NCOR2 NELFA NELFCD NELFE NETO2 NEUROD1 NFATC1 NFATC2 NFE2 NFE2L2 NFIC NFKB1 NFKB2 NFYA NFYB NFYC NIPBL NKX2-1 NKX3-1 NONO NOTCH1 NPAT NR1H2 NR1H3 NR1H4 NR2C2 NR2F1 NR2F2 NR3C1 NR4A1 NR5A1 NRF1 NRIP1 OLIG2 ONECUT2 ORC1 ORC2 OTX2 PAF1 PARK7 PAX5 PAX6 PAX8 PAXIP1 PBX1 PBX3 PBX4 PCBP1 PCBP2 PCF11 PCGF1 PGR PHF19 PHF2 PHF8 PHIP PITX3 PLAG1 PML POU2AF1 POU2F1 POU2F2 POU2F3 POU5F1 PPARG PPP1R10 PRAME PRDM10 PRDM11 PRDM14 PRKDC PRMT1 PROX1 PRPF4 PSIP1 PSMB5 PTBP1 PTEN PYGO2 RAD21 RAG1 RAG2 RARA RB1 RBBP4 RBBP5 RBBP7 RBFOX2 RBM22 RBM25 RBM39 RBP1 RBPJ RCOR1 REL RELA RELB RFX5 RREB1 RUNX1 RUNX1T1 RUNX2 RUNX3 RUVBL1 RXRA RYBP SAFB SALL4 SAP30 SCML2 SETD1A SFPQ SIN3A SIPA1 SIRT6 SIX2 SIX4 SIX5 SKI SKP2 SMAD1 SMAD2 SMAD3 SMAD4 SMARCA2 SMARCA4 SMARCB1 SMARCC1 SMC1A SMC3 SNAI2 SOX17 SOX2 SOX3 SOX8 SOX9 SP1 SP2 SP4 SPDEF SPI1 SREBF1 SREBF2 SRF SRSF1 SRSF3 SRSF4 SS18 SSRP1 STAG1 STAG2 STAT1 STAT2 STAT3 STAT4 STAT5A STAT5B STAT6 SUMO1 SUMO2 SUPT5H SUPT6H TAF1 TAF15 TAF3 TAF7 TAL1 TARDBP TBL1XR1 TBL1Y TBP TBX2 TBX21 TCF12 TCF21 TCF25 TCF3 TCF4 TCF7 TCF7L2 TEAD1 TEAD4 TERF1 TET2 TFAP2A TFAP2C TFAP4 TFDP1 TFEB THAP1 THAP11 THRA TLE3 TP53 TP53BP1 TP63 TP73 TRIM24 TRIM25 TRIM28 TRPS1 TRRAP TWIST1 U2AF1 UBP1 UBTF USF1 USF2 USP7 VDR WDR5 WRNIP1 WWTR1 XBP1 XRCC4 XRCC5 XRN2 YAP1 YY1 ZBTB10 ZBTB16 ZBTB17 ZBTB21 ZBTB33 ZBTB48 ZBTB7A ZC3H4 ZEB1 ZFHX4 ZFP42 ZFP64 ZFX ZHX2 ZIC2 ZIC5 ZKSCAN1 ZMIZ1 ZMYM3 ZMYND8 ZNF12 ZNF143 ZNF217 ZNF219 ZNF263 ZNF280D ZNF281 ZNF331 ZNF335 ZNF341 ZNF366 ZNF384 ZNF544 ZNF711 ZNF750 ZNF768 ZNF83 ZNF92 ZSCAN29

Column: mmc10.xlsx-S9_FLEE_HCTI_-_p_0_05-Unnamed_9
Caption: significant intersections with ET1DRE genes as ET1DRE p < 0.05 nodes (n = 310; **Table S9**)  Table S9. FLEE HCT intersection analysis (p < 0.05), related to STAR Methodsp < 0.05 intersections between (i) ET1DRE genes or (ii) ET1DRE genes and node high confidence transcriptional targets (HCTs) derived from consensomes based upon archived ChIP-Seq experiments
Genes (397): AFF1 AFF4 AGO1 AGO2 AHR APC ARID1A ARID2 ARID3A ARID5B ARNT ASF1A ASXL1 ATF1 ATF2 ATF3 ATF4 ATXN7L3 BACC1 BACH1 BACH2 BATF BATF3 BCL11A BCL11B BCL3 BCL6 BCLAF1 BCOR BHLHE40 BMAL1 BPTF BRCA1 BRD1 BRD2 BRD3 BRD4 BRD7 BRD9 BRPF3 CASZ1 CBFB CBX3 CBX4 CBX5 CCND2 CCNT2 CDCA5 CDK6 CDK7 CDK8 CDK9 CDKN1B CDX2 CEBPA CEBPB CEBPD CHD2 CHD4 CHD8 CLOCK CNOT3 CPSF3 CREB1 CREBBP CRTC2 CTCF CTNNB1 CUX1 DAXX DCP1A DCP2 DDX21 DDX5 DPF2 DTL E2F6 EBF1 EBF3 EGR1 EHF ELF3 ELL2 EOMES EP300 ERG ESR1 ESRRA ETS1 ETV1 ETV6 FGFR1 FIP1L1 FLI1 FOS FOSL1 FOSL2 FOXA1 FOXA2 FOXF1 FOXH1 FOXK1 FOXM1 FOXO1 FOXP1 FOXP2 FOXP3 FUS FXR2 GABPA GATA1 GATA2 GATA3 GATA4 GATA6 GATAD1 GFI1 GFI1B GRHL2 GTF2B GTF2F1 GTF2I HAND1 HAND2 HAP1 HCFC1 HDAC2 HEXIM1 HEY1 HIC1 HIF1A HMGB1 HMGB2 HMGN3 HNF1B HNF4A HNF4G HNRNPC HNRNPK HNRNPL HNRNPLL HOXA4 HOXA6 HOXB13 HOXC5 HSF1 HSP90B1 ICE1 IKZF1 IKZF3 ILF3 ING5 INO80 INSR INTS12 INTS13 INTS3 IRF1 IRF4 JDP2 JMJD1C JMJD6 JUN JUNB JUND KAT2A KAT7 KDM1A KDM2B KDM4C KDM5A KDM5C KDM6A KDM6B KLF1 KLF10 KLF11 KLF4 KMT2A KMT2B KMT2C KMT2D LDB1 LEF1 LEO1 LMNA LMO2 LYL1 MAF MAFG MAFK MAX MAZ MBD3 MECOM MECP2 MED1 MED12 MEF2A MEF2B MEF2C MEN1 MITF MLXIP MTA1 MTA2 MTA3 MXI1 MYB MYBL2 MYC MYCN MYH11 MYOCD NCAPH2 NCBP1 NCOA1 NCOA3 NCOR1 NCOR2 NELFA NELFCD NELFE NETO2 NEUROD1 NFATC1 NFATC2 NFE2 NFIC NFKB1 NFYA NFYB NKX2-1 NME2 NONO NOTCH1 NPAT NR1H3 NR2F2 NR3C1 NR4A1 NRF1 NRIP1 OLIG2 ONECUT2 OTX2 PAF1 PAX5 PBX4 PCF11 PCGF1 PDX1 PGR PHF2 PHF8 PHIP PLAG1 PML POU2F1 POU2F2 POU2F3 PPARG PRMT1 PROX1 PRPF4 PSIP1 PSMB5 PYGO2 RAD21 RAG1 RAG2 RARA RBBP4 RBBP7 RBM22 RBM25 RBM39 RBP1 RCOR1 RELA RELB RFX5 RREB1 RUNX1 RUNX1T1 RUNX2 RUNX3 RXRA SAFB SETD1A SETDB1 SFPQ SIRT6 SIX2 SIX5 SKI SMAD1 SMAD2 SMAD3 SMARCA2 SMARCA4 SMARCB1 SMARCC1 SMC1A SMC3 SNAI2 SOX2 SP1 SP140 SPI1 SREBF1 SREBF2 SRF SS18 STAG1 STAG2 STAT1 STAT2 STAT3 STAT4 STAT5A STAT5B SUMO2 SUPT5H SUPT6H TAF1 TAF15 TAF3 TAF7 TAL1 TBL1Y TBP TBX21 TCF12 TCF21 TCF25 TCF3 TCF4 TCF7 TCF7L2 TEAD1 TEAD4 TERF1 TET2 TFAP2A TFAP2C TFAP4 TFEB THAP1 THAP11 THRA TOP1 TP53 TP53BP1 TP63 TRIM24 TRIM25 TRIM28 TRMT112 TRPS1 UBTF USF1 USF2 USP7 VDR WWTR1 XBP1 XRCC5 XRN2 YAP1 YY1 YY2 ZBTB10 ZBTB21 ZBTB33 ZBTB48 ZBTB7A ZC3H4 ZEB1 ZFP64 ZFX ZHX2 ZMYM3 ZMYND8 ZNF12 ZNF143 ZNF219 ZNF263 ZNF281 ZNF335 ZNF366 ZNF384 ZNF711 ZNF76 ZNF768 ZNF83 ZNF92

Column: mmc11.xlsx-S10_Experiment_ChIP-Seq_HCTI-Unnamed_6
Caption: < 0.05 genes at the individual experiment level; these 52 networks are shown in **Table S10**  Table S10. Experiment DEG ChIP-Seq HCT intersection analysis, related to STAR Methodsp < 0.05 intersections between experiment differentially expressed gene sets (case v control FC > 1.25 induced or repressed, p < 0.05) and node high confidence transcriptional targets (HCTs) derived from archived ChIP-Seq experiments
Genes (760): AEBP2 AFF1 AFF4 AGO1 AGO2 AHCTF1 AHR AHRR ALYREF APC AR ARID1A ARID1B ARID2 ARID3A ARID4B ARID5B ARNT ARNT2 ARRB1 ASCL1 ASF1A ASH1L ASH2L ASXL1 ATF1 ATF2 ATF3 ATF4 ATF6 ATF7IP ATOH1 ATR ATRX ATXN7L3 BACC1 BACH1 BACH2 BAP1 BARX1 BATF BATF3 BCL11A BCL11B BCL3 BCL6 BCL9 BCLAF1 BCOR BDP1 BHLHE40 BMAL1 BMI1 BPTF BRCA1 BRCA2 BRD1 BRD2 BRD3 BRD4 BRD7 BRD9 BRF1 BRPF3 CASP8AP2 CASZ1 CBFA2T2 CBFB CBX2 CBX3 CBX4 CBX5 CBX6 CBX7 CBX8 CCND2 CCNT1 CCNT2 CD74 CDC73 CDCA5 CDK12 CDK6 CDK7 CDK8 CDK9 CDKN1B CDX2 CEBPA CEBPB CEBPD CEBPZ CHAF1A CHAT CHD1 CHD2 CHD3 CHD4 CHD7 CHD8 CIITA CLOCK CNOT3 COBLL1 CPSF3 CREB1 CREB5 CREBBP CRTC2 CSE1L CSF1R CSNK2A1 CSTF3 CTBP1 CTBP2 CTCF CTCFL CTNNB1 CUL4A CUX1 CXXC1 DAXX DCP1A DCP2 DDIT3 DDX11 DDX21 DDX5 DMC1 DNA2 DNMT3A DNMT3B DOT1L DPF2 DPPA3 DR1 DTL DUX4 E2F1 E2F2 E2F3 E2F4 E2F6 E2F7 E2F8 EBF1 EBF3 EGFR EGR1 EHF EHMT2 ELF1 ELF3 ELK1 ELK3 ELK4 ELL2 EN1 EOMES EP300 EP400 EPAS1 EPCAM EPOP ERCC2 ERCC3 ERCC8 ERF ERG ESR1 ESR2 ESRRA ETS1 ETV1 ETV2 ETV4 ETV5 ETV6 EWSR1 EZH2 FGFR1 FIP1L1 FLI1 FOS FOSL1 FOSL2 FOXA1 FOXA2 FOXD3 FOXF1 FOXH1 FOXJ3 FOXK1 FOXM1 FOXN3 FOXO1 FOXP1 FOXP2 FOXP3 FOXR2 FUS FXR1 FXR2 GABPA GATA1 GATA2 GATA3 GATA4 GATA6 GATAD1 GATAD2A GATAD2B GFI1 GFI1B GLI2 GLYR1 GMEB2 GREB1 GRHL1 GRHL2 GRHL3 GTF2B GTF2F1 GTF2I GTF3C2 GTF3C5 HAND1 HAND2 HAP1 HBZ HCFC1 HDAC1 HDAC2 HDAC3 HDAC4 HDAC6 HDAC8 HDAC9 HEMK2 HES4 HEXIM1 HEY1 HEY2 HEYL HHEX HIC1 HIF1A HINFP HIRA HMBOX1 HMGB1 HMGB2 HMGN1 HMGN3 HMGXB3 HNF1A HNF1B HNF4A HNF4G HNRNPC HNRNPH1 HNRNPK HNRNPL HNRNPLL HNRNPUL1 HOXA11 HOXA13 HOXA4 HOXA5 HOXA6 HOXA9 HOXB13 HOXB4 HOXB8 HOXC11 HOXC5 HOXC9 HOXD11 HSF1 HSF2 HSP90B1 ICE1 ID2 ID3 IKZF1 IKZF3 ILF3 ING2 ING5 INO80 INSR INTS12 INTS13 INTS3 IRF1 IRF2 IRF2BP2 IRF3 IRF4 IRF5 IRF8 ISL1 JARID2 JDP2 JMJD1C JMJD6 JUN JUNB JUND KAT2A KAT2B KAT5 KAT7 KAT8 KDM1A KDM2A KDM2B KDM3A KDM4A KDM4C KDM5A KDM5B KDM5C KDM5D KDM6A KDM6B KLF1 KLF10 KLF11 KLF15 KLF4 KLF5 KLF6 KMT2A KMT2B KMT2C KMT2D L3MBTL2 L3MBTL3 LARP7 LDB1 LEF1 LEO1 LHX2 LIG4 LIN9 LMNA LMNB1 LMO2 LMTK3 LRIF1 LRWD1 LYL1 MAF MAF1 MAFF MAFG MAFK MAP1LC3B MAPK1 MAPK14 MAX MAZ MBD3 MBD4 MCM2 MCRS1 MDM2 MECOM MECP2 MED1 MED12 MED25 MED26 MEF2A MEF2B MEF2C MEF2D MEIS1 MEN1 MEPCE METTL3 MGA MIF MITF MLLT1 MLLT3 MLXIP MORC2 MPHOSPH8 MTA1 MTA2 MTA3 MTF2 MTOR MXI1 MYB MYBL2 MYC MYCN MYF5 MYH11 MYOCD MYOD1 MYOG NAB2 NANOG NCAPH2 NCBP1 NCOA1 NCOA3 NCOR1 NCOR2 NEDD4 NELFA NELFCD NELFE NETO2 NEUROD1 NFAT5 NFATC1 NFATC2 NFE2 NFE2L2 NFIC NFKB1 NFKB2 NFYA NFYB NFYC NIPBL NKX2-1 NKX2-5 NKX3-1 NME2 NONO NOS2 NOTCH1 NPAT NR1H2 NR1H3 NR1H4 NR2C2 NR2F1 NR2F2 NR3C1 NR4A1 NR5A1 NR5A2 NRF1 NRIP1 NUP153 NXF1 OGT OLIG2 ONECUT2 ORC1 ORC2 OTX2 OVOL2 PADI2 PAF1 PARK7 PAX5 PAX6 PAX7 PAX8 PAXIP1 PBX1 PBX2 PBX3 PBX4 PBXIP1 PCBP1 PCBP2 PCF11 PCGF1 PCGF2 PDX1 PGR PHF19 PHF2 PHF8 PHIP PHOX2B PIAS1 PIAS4 PITX1 PITX3 PLAG1 PML POU2AF1 POU2F1 POU2F2 POU2F3 POU3F2 POU5F1 PPARG PPARGC1A PPP1R10 PRAME PRDM1 PRDM10 PRDM11 PRDM14 PRKCQ PRKDC PRMT1 PRMT3 PRMT5 PROX1 PRPF4 PSIP1 PSMB5 PSMD1 PTBP1 PTEN PYGO2 RAD21 RAD51 RAG1 RAG2 RARA RARB RB1 RBBP4 RBBP5 RBBP7 RBFOX2 RBL1 RBL2 RBM22 RBM25 RBM39 RBP1 RBPJ RCOR1 REL RELA RELB REST RFX5 RING1 RNF2 RORC RPA2 RREB1 RUNX1 RUNX1T1 RUNX2 RUNX3 RUVBL1 RXRA RYBP SAFB SAFB2 SAG SALL2 SALL4 SAP30 SATB1 SCML2 SETD1A SETDB1 SFMBT1 SFPQ SIN3A SIPA1 SIRT1 SIRT3 SIRT6 SIRT7 SIX1 SIX2 SIX4 SIX5 SKI SKP2 SMAD1 SMAD2 SMAD3 SMAD4 SMARCA1 SMARCA2 SMARCA4 SMARCB1 SMARCC1 SMARCC2 SMARCE1 SMC1A SMC3 SMCHD1 SMN1 SNAI1 SNAI2 SNAPC1 SON SOX10 SOX11 SOX17 SOX2 SOX21 SOX3 SOX8 SOX9 SP1 SP140 SP2 SP4 SPDEF SPI1 SREBF1 SREBF2 SRF SRPK1 SRSF1 SRSF3 SRSF4 SRSF9 SS18 SSRP1 STAG1 STAG2 STAT1 STAT2 STAT3 STAT4 STAT5A STAT5B STAT6 SUMO1 SUMO2 SUPT20H SUPT5H SUPT6H SUZ12 TAF1 TAF15 TAF2 TAF3 TAF7 TAL1 TARDBP TBL1XR1 TBL1Y TBP TBX2 TBX21 TBX5 TCF12 TCF21 TCF25 TCF3 TCF4 TCF7 TCF7L2 TEAD1 TEAD4 TERF1 TET1 TET2 TET3 TFAM TFAP2A TFAP2C TFAP4 TFCP2 TFDP1 TFEB THAP1 THAP11 THRA TLE3 TOP1 TOP2B TP53 TP53BP1 TP63 TP73 TRIM24 TRIM25 TRIM28 TRMT112 TRPS1 TRRAP TTF2 TWIST1 U2AF1 U2AF2 UBE3A UBP1 UBTF USF1 USF2 USP7 VDR WDR5 WIZ WRN WRNIP1 WWTR1 XBP1 XRCC4 XRCC5 XRN2 YAP1 YY1 YY2 ZBTB10 ZBTB16 ZBTB17 ZBTB21 ZBTB33 ZBTB48 ZBTB7A ZC3H11A ZC3H4 ZC3H8 ZEB1 ZFHX4 ZFP42 ZFP64 ZFX ZHX2 ZHX3 ZIC2 ZIC5 ZKSCAN1 ZMIZ1 ZMYM2 ZMYM3 ZMYND8 ZNF12 ZNF143 ZNF207 ZNF217 ZNF219 ZNF263 ZNF274 ZNF280D ZNF281 ZNF331 ZNF335 ZNF341 ZNF366 ZNF384 ZNF486 ZNF516 ZNF532 ZNF544 ZNF644 ZNF711 ZNF750 ZNF76 ZNF768 ZNF83 ZNF84 ZNF92 ZSCAN29 ZZZ3

Column: mmc9.xlsx-S8_FLEE_HCTI_-_all-Table_S8_FLEE_HCT_intersection_analysis_-_all
Caption: a HCT library comprising a total of 961 unique ChIP-Seq human node antigen HCTs (**Table S8**)  Table S8. FLEE HCT intersection analysis (all), related to STAR MethodsAll intersections between (i) ET1DRE genes or (ii) ET1DRE genes and node high confidence transcriptional targets (HCTs) derived from consensomes based upon archived ChIP-Seq experiments
Genes (960): AATF ADNP2 AEBP2 AFF1 AFF4 AGO1 AGO2 AHCTF1 AHR AHRR ALKBH1 ALKBH3 ALYREF APC AR ARID1A ARID1B ARID2 ARID3A ARID3B ARID4B ARID5B ARNT ARNT2 ARRB1 ASCL1 ASF1A ASH1L ASH2L ASXL1 ASXL2 ATF1 ATF2 ATF3 ATF4 ATF6 ATF7 ATF7IP ATOH1 ATR ATRX ATXN7L3 BACC1 BACH1 BACH2 BANP BAP1 BARX1 BATF BATF3 BBX BCL10 BCL11A BCL11B BCL3 BCL6 BCL9 BCLAF1 BCOR BDP1 BHLHE40 BHLHE41 BMAL1 BMAL2 BMI1 BPTF BRAF BRCA1 BRCA2 BRD1 BRD2 BRD3 BRD4 BRD7 BRD9 BRF1 BRF2 BRPF3 CAMTA1 CARM1 CASP3 CASP8AP2 CASZ1 CBFA2T2 CBFA2T3 CBFB CBX1 CBX2 CBX3 CBX4 CBX5 CBX6 CBX7 CBX8 CCAR2 CCND2 CCNT1 CCNT2 CD74 CDC5L CDC73 CDCA5 CDK12 CDK2 CDK6 CDK7 CDK8 CDK9 CDKN1B CDX1 CDX2 CEBPA CEBPB CEBPD CEBPZ CHAF1A CHAT CHD1 CHD2 CHD3 CHD4 CHD7 CHD8 CIC CIITA CLOCK CNOT3 COBLL1 CPSF3 CREB1 CREB3L1 CREB5 CREBBP CREBL2 CRTC2 CRY1 CSE1L CSF1R CSNK2A1 CSTF3 CTBP1 CTBP2 CTCF CTCFL CTNNB1 CTR9 CUL4A CUX1 CXXC1 DAXX DCP1A DCP2 DDIT3 DDX11 DDX21 DDX5 DEAF1 DICER1 DMC1 DMRT2 DNA2 DNMT1 DNMT3A DNMT3B DOT1L DPF2 DPPA3 DR1 DRAP1 DTL DUX4 DYRK1A E2F1 E2F2 E2F3 E2F4 E2F6 E2F7 E2F8 EBF1 EBF3 EED EGFR EGR1 EGR2 EHF EHMT2 ELF1 ELF2 ELF3 ELF4 ELK1 ELK3 ELK4 ELL ELL2 EN1 EOMES EP300 EP400 EPAS1 EPCAM EPOP ERCC2 ERCC3 ERCC6 ERCC8 ERF ERG ESR1 ESR2 ESRRA ETS1 ETS2 ETV1 ETV2 ETV4 ETV5 ETV6 EVX1 EWSR1 EZH1 EZH2 FANCD2 FERD3L FGFR1 FIP1L1 FLI1 FOS FOSB FOSL1 FOSL2 FOXA1 FOXA2 FOXC1 FOXD3 FOXF1 FOXF2 FOXH1 FOXJ2 FOXJ3 FOXK1 FOXM1 FOXN3 FOXO1 FOXO4 FOXP1 FOXP2 FOXP3 FOXQ1 FOXR2 FUS FXR1 FXR2 GABPA GATA1 GATA2 GATA3 GATA4 GATA6 GATAD1 GATAD2A GATAD2B GFI1 GFI1B GLI1 GLI2 GLYR1 GMEB2 GPS2 GREB1 GRHL1 GRHL2 GRHL3 GTF2B GTF2F1 GTF2I GTF3C2 GTF3C5 GZF1 HAND1 HAND2 HAP1 HAT1 HBZ HCFC1 HDAC1 HDAC2 HDAC3 HDAC4 HDAC6 HDAC8 HDAC9 HEMK2 HES4 HES5 HES7 HESX1 HEXIM1 HEY1 HEY2 HEYL HHEX HIC1 HIC2 HIF1A HINFP HIRA HIVEP3 HJURP HMBOX1 HMGA1 HMGB1 HMGB2 HMGN1 HMGN3 HMGXB3 HNF1A HNF1B HNF4A HNF4G HNRNPC HNRNPH1 HNRNPK HNRNPL HNRNPLL HNRNPUL1 HOXA11 HOXA13 HOXA4 HOXA5 HOXA6 HOXA9 HOXB1 HOXB13 HOXB2 HOXB4 HOXB5 HOXB6 HOXB7 HOXB8 HOXC11 HOXC13 HOXC5 HOXC8 HOXC9 HOXD1 HOXD11 HOXD13 HOXD4 HOXD9 HSF1 HSF2 HSP90B1 ICE1 ICE2 ID1 ID2 ID3 ID4 IGF1 IKZF1 IKZF3 IKZF5 ILF3 ING2 ING5 INO80 INSR INTS12 INTS13 INTS3 IRF1 IRF2 IRF2BP2 IRF3 IRF4 IRF5 IRF8 IRF9 IRX2 IRX5 ISL1 ISL2 JARID2 JAZF1 JDP2 JMJD1C JMJD6 JUN JUNB JUND KAT2A KAT2B KAT5 KAT7 KAT8 KCMF1 KDM1A KDM2A KDM2B KDM3A KDM3B KDM4A KDM4C KDM5A KDM5B KDM5C KDM5D KDM6A KDM6B KLF1 KLF10 KLF11 KLF13 KLF15 KLF4 KLF5 KLF6 KMT2A KMT2B KMT2C KMT2D L3MBTL2 L3MBTL3 LARP7 LCOR LCORL LDB1 LEF1 LEO1 LHX2 LHX4 LHX5 LHX6 LIG4 LIN9 LMNA LMNB1 LMO1 LMO2 LMTK3 LRIF1 LRWD1 LYL1 MAF MAF1 MAFB MAFF MAFG MAFK MAML1 MAML3 MAP1LC3B MAP2K1 MAPK1 MAPK14 MAX MAZ MBD2 MBD3 MBD3L2 MBD4 MCM2 MCM3 MCRS1 MDM2 MECOM MECP2 MED1 MED12 MED16 MED25 MED26 MEF2A MEF2B MEF2C MEF2D MEIS1 MEN1 MEOX2 MEPCE METTL14 METTL3 MGA MIF MITF MIXL1 MLLT1 MLLT3 MLXIP MORC2 MPHOSPH8 MSC MTA1 MTA2 MTA3 MTF1 MTF2 MTHFD1 MTOR MXD3 MXI1 MYB MYBL1 MYBL2 MYC MYCN MYF5 MYF6 MYH11 MYNN MYOCD MYOD1 MYOG NAB2 NANOG NCAPH2 NCBP1 NCOA1 NCOA2 NCOA3 NCOA4 NCOR1 NCOR2 NEDD4 NELFA NELFCD NELFE NETO2 NEUROD1 NEUROD2 NFAT5 NFATC1 NFATC2 NFE2 NFE2L1 NFE2L2 NFE2L3 NFIB NFIC NFKB1 NFKB2 NFKBIA NFYA NFYB NFYC NHLH1 NIPBL NKX2-1 NKX2-3 NKX2-5 NKX2-8 NKX3-1 NKX6-1 NLRP2 NME2 NONO NOS2 NOTCH1 NOTCH3 NPAS2 NPAT NPM1 NR1D1 NR1H2 NR1H3 NR1H4 NR2C2 NR2F1 NR2F2 NR2F6 NR3C1 NR3C2 NR4A1 NR4A2 NR5A1 NR5A2 NRF1 NRIP1 NUP153 NUP214 NUP98 NUTM1 NXF1 OGT OLIG2 ONECUT2 ORC1 ORC2 OTX2 OVOL2 PADI2 PAF1 PALB2 PARK7 PARP1 PAX5 PAX6 PAX7 PAX8 PAXIP1 PBX1 PBX2 PBX3 PBX4 PBXIP1 PCBP1 PCBP2 PCF11 PCGF1 PCGF2 PCGF5 PCGF6 PDX1 PGBD5 PGR PHC1 PHF19 PHF2 PHF20L1 PHF6 PHF8 PHIP PHOX2B PIAS1 PIAS4 PITX1 PITX3 PLAG1 PML POU2AF1 POU2F1 POU2F2 POU2F3 POU3F2 POU5F1 PPARA PPARG PPARGC1A PPP1R10 PRAME PRDM1 PRDM10 PRDM11 PRDM14 PRDM4 PRKCQ PRKDC PRMT1 PRMT3 PRMT5 PROX1 PRPF4 PSIP1 PSMB5 PSMD1 PTBP1 PTEN PYGO2 RAD21 RAD51 RAG1 RAG2 RARA RARB RB1 RBBP4 RBBP5 RBBP7 RBFOX2 RBL1 RBL2 RBM22 RBM25 RBM39 RBP1 RBPJ RCOR1 RCOR2 REL RELA RELB REST RFX2 RFX5 RFX7 RING1 RLF RNF2 RORC RPA1 RPA2 RREB1 RUNX1 RUNX1T1 RUNX2 RUNX3 RUVBL1 RUVBL2 RXRA RYBP SAFB SAFB2 SAG SALL2 SALL3 SALL4 SAP30 SATB1 SCML2 SETD1A SETDB1 SETX SF3B1 SFMBT1 SFPQ SIN3A SIPA1 SIRT1 SIRT3 SIRT6 SIRT7 SIX1 SIX2 SIX4 SIX5 SKI SKP2 SLBP SMAD1 SMAD2 SMAD3 SMAD4 SMAD5 SMARCA1 SMARCA2 SMARCA4 SMARCA5 SMARCB1 SMARCC1 SMARCC2 SMARCE1 SMC1A SMC3 SMC4 SMCHD1 SMN1 SNAI1 SNAI2 SNAPC1 SNAPC2 SNAPC4 SNAPC5 SNRNP70 SOD1 SON SOX10 SOX11 SOX17 SOX2 SOX21 SOX3 SOX8 SOX9 SP1 SP140 SP2 SP4 SPDEF SPI1 SPIN1 SRCAP SREBF1 SREBF2 SRF SRPK1 SRPK2 SRSF1 SRSF3 SRSF4 SRSF7 SRSF9 SS18 SSRP1 STAG1 STAG2 STAT1 STAT2 STAT3 STAT4 STAT5A STAT5B STAT6 SUMO1 SUMO2 SUPT16H SUPT20H SUPT5H SUPT6H SUZ12 TAF1 TAF15 TAF2 TAF3 TAF7 TAL1 TARDBP TBL1XR1 TBL1Y TBP TBX2 TBX21 TBX5 TCEA2 TCF12 TCF21 TCF25 TCF3 TCF4 TCF7 TCF7L1 TCF7L2 TCFL5 TDRD3 TEAD1 TEAD4 TERF1 TERF2 TET1 TET2 TET3 TFAM TFAP2A TFAP2C TFAP4 TFCP2 TFDP1 TFEB THAP1 THAP11 THAP4 THRA TLE3 TLX1 TOE1 TOP1 TOP2A TOP2B TP53 TP53BP1 TP63 TP73 TRIM24 TRIM25 TRIM28 TRMT112 TRPS1 TRRAP TSC1 TSHZ1 TTF2 TWIST1 U2AF1 U2AF2 UBE2I UBE3A UBP1 UBTF UPF1 USF1 USF2 USP22 USP7 VDR VEZF1 VRK1 WDHD1 WDR5 WIZ WRN WRNIP1 WWTR1 XBP1 XPO1 XRCC4 XRCC5 XRN2 YAP1 YBX1 YEATS4 YY1 YY2 ZBTB10 ZBTB16 ZBTB17 ZBTB2 ZBTB21 ZBTB24 ZBTB33 ZBTB39 ZBTB4 ZBTB44 ZBTB48 ZBTB7A ZC3H11A ZC3H4 ZC3H8 ZEB1 ZEB2 ZFHX4 ZFP42 ZFP64 ZFX ZHX2 ZHX3 ZIC2 ZIC5 ZKSCAN1 ZMIZ1 ZMYM2 ZMYM3 ZMYND11 ZMYND8 ZNF12 ZNF143 ZNF165 ZNF207 ZNF217 ZNF219 ZNF263 ZNF266 ZNF274 ZNF280D ZNF281 ZNF331 ZNF334 ZNF335 ZNF341 ZNF366 ZNF384 ZNF395 ZNF486 ZNF516 ZNF532 ZNF544 ZNF581 ZNF639 ZNF644 ZNF711 ZNF750 ZNF76 ZNF768 ZNF83 ZNF84 ZNF92 ZSCAN29 ZSCAN5A ZSCAN5B ZZZ3

Column: mmc16.xlsx-S15_TRPC6M-NEOT1DI_HCTI-Unnamed_4
Caption: the results with those for HCT intersection analysis of the broader NEOT1DI gene set (**Table S15**)  Table S15. HCTI of TRPC6M-NEOT1DI and NEOT1DI gene sets, related to Figure 5Comparison of HCT intersection analysis results for TRPC6M-NEOT1DI and NEOT1DI gene sets
Genes (310): AFF1 AFF4 AGO1 AGO2 AHR AR ARID1A ARID2 ARID5B ARNT ARNT2 ASXL1 ATF6 ATOH1 ATR ATXN7L3 BACH1 BARX1 BATF BATF3 BCL11A BCL11B BCL6 BCOR BHLHE40 BMAL1 BMI1 BRD1 BRD7 BRD9 BRPF3 CASP8AP2 CBX6 CCND2 CCNT2 CDK6 CEBPA CEBPB CEBPD CEBPZ CHAF1A CHAT CHD4 CHD7 CIITA CNOT3 COBLL1 CREBBP CRTC2 CTBP2 CTCFL CUX1 DDX5 DNMT3B DPF2 DR1 DTL E2F1 E2F2 E2F6 E2F7 EBF1 EGR1 EHMT2 ELK4 EN1 EOMES EP300 EPAS1 EPCAM ERF ESR1 ETS1 ETV1 ETV4 ETV5 FGFR1 FIP1L1 FOS FOSL1 FOSL2 FOXA1 FOXA2 FOXH1 FOXM1 FOXO1 FOXP1 FOXR2 FUS GATA1 GATA2 GATA3 GATAD2B GFI1 GRHL1 GRHL2 GTF2I HDAC3 HDAC4 HDAC8 HES4 HEYL HIC1 HIF1A HINFP HMBOX1 HMGB1 HMGN3 HNF4A HNF4G HNRNPC HNRNPK HNRNPUL1 HOXA4 HOXA5 HOXB13 HOXB4 HOXB8 HOXC5 HSF1 HSF2 ID2 IKZF1 ING5 INTS12 INTS3 IRF1 IRF2 IRF2BP2 IRF3 IRF4 IRF8 JMJD1C JMJD6 JUN JUNB JUND KAT7 KDM1A KDM2B KLF4 KLF5 KMT2A KMT2B KMT2C LDB1 LEF1 LHX2 LMNA LMNB1 LRIF1 LRWD1 LYL1 MAFF MAFG MAFK MAZ MED1 MED26 MEF2A MEF2B MEF2C MITF MLLT1 MLXIP MTA1 MTA2 MTA3 MTF2 MYB MYC MYH11 MYOD1 MYOG NANOG NCAPH2 NCBP1 NCOA1 NCOA3 NCOR1 NCOR2 NETO2 NFATC1 NFE2 NFE2L2 NFIC NFKB1 NKX2-1 NKX3-1 NONO NR1H3 NR2F2 NR3C1 NR4A1 NR5A2 OLIG2 ONECUT2 ORC2 OTX2 OVOL2 PAF1 PAX5 PAXIP1 PBX1 PBX2 PBX3 PCBP2 PCGF1 PDX1 PHF2 PLAG1 PML POU2F1 POU2F2 PPARG PRDM1 PRDM10 PROX1 PSIP1 PSMD1 RBL1 RCOR1 REL RELA RELB RFX5 RING1 RNF2 RUNX1 RUNX1T1 RUNX2 RUNX3 RXRA SAFB2 SAG SFPQ SIRT6 SIX2 SIX4 SKI SKP2 SMAD1 SMAD2 SMAD3 SMARCA1 SMARCA2 SMARCA4 SMARCB1 SMARCC1 SMC3 SOX2 SOX9 SPI1 SREBF1 SREBF2 SRF SRSF3 SRSF9 SS18 STAT1 STAT2 STAT3 STAT4 STAT5A STAT5B SUPT20H SUPT5H TAF15 TAF3 TAL1 TBP TBX2 TBX21 TCF12 TCF3 TCF4 TCF7 TCF7L2 TEAD1 TEAD4 TERF1 TET2 TFAM TFAP2A TFAP2C TFAP4 TLE3 TOP1 TP63 TRIM25 TRPS1 UBTF USP7 XRN2 YAP1 ZBTB16 ZBTB17 ZBTB7A ZEB1 ZFP64 ZFX ZIC5 ZMIZ1 ZMYM2 ZMYM3 ZMYND8 ZNF217 ZNF341 ZNF366 ZNF384

Column: mmc21.xlsx-S20_C-FLEE_comparison-Table_S20_Comparison_of_ET1DREs_with_other_T1D_gene_sets
Caption: that exhibit significant (p < 5E-03) associations with the incidence of type 1 diabetes (**Table S20**)  Table S20. Benchmark comparison of C-FLEE with other T1D gene sets, related to STAR MethodsAnalysis demonstrating performance of this analysis against T1D gene lists from other studies
Genes (997): A3GALT2 ABCF1 ABHD15 ABHD16A ABT1 ACAD10 ACAP1 ACOXL ACTR1A ACVR1B ADAD1 ADAM30 ADAMTS14 ADCY3 ADORA3 ADRA2A AFF3 AGER AGO1 AGO2 AGO3 AGO4 AGPAT1 AHI1 AIF1 AIFM1 AIRE AKAP11 AKR1A1 ALDH2 ALDH5A1 AMBRA1 ANAPC7 ANKFY1 ANKRD13B ANKRD16 ANKRD46 ANKS1A ANO7 ANXA4 AP1G1 AP1M2 AP4B1 APOA1 APOBR APOC2 APOM ARCN1 ARHGAP1 ARHGAP21 ARHGAP27 ARHGAP9 ARID2 ARMC2 ARPC1B ARPC3 ART3 ASCC2 ASCC3 ASCL2 ASH1L ASZ1 ATAT1 ATF6B ATP2A1 ATP6V0A1 ATP6V1G2 ATP9A ATXN1L ATXN2 ATXN2L AZGP1 B3GALT4 B4GALNT1 BACH2 BAD BAG6 BAK1 BATF3 BBIP1 BCAR1 BCL11A BCL2L15 BCL9L BLTP1 BPTF BRAP BRD2 BRD3 BRD7 BTBD8 BTN2A1 BTN2A2 BTN3A1 BTN3A2 BTN3A3 BTNL2 C1QTNF6 C2 C4A C4B CABP7 CAGE1 CALY CAMSAP2 CAPN1 CAPSL CAPZA1 CASP10 CASP8 CBFA2T3 CBFB CBR1 CBX1 CCDC134 CCDC17 CCDC63 CCDC7 CCDC88B CCHCR1 CCR2 CCR5 CCR9 CCRL2 CD19 CD2 CD226 CD28 CD300LG CD3G CD52 CD6 CD69 CD99L2 CDC25C CDC37 CDC7 CDK10 CDK18 CDK2 CDK4 CDK5RAP3 CDSN CENPO CENPW CEP57L1 CES4A CETP CFB CFDP1 CFLAR CFTR CHD9 CHST12 CHST4 CHST6 CLEC16A CLEC1A CLEC2D CLEC4C CLIC1 CLK2 CLN3 CLSPN CMTM7 CNTRL COL11A2 COL16A1 COL8A2 COLEC10 COPZ2 COQ2 CORO6 COX15 CPD CPE CPSF4 CRHR1 CSAD CSDC2 CSF3 CSNK2B CTAG2 CTCF CTLA4 CTRB1 CTRB2 CTSB CTSH CUTA CUX1 CUX2 CXCL10 CXCL11 CXCR5 CYP21A2 CYP3A43 DAGLB DAXX DCAF5 DCBLD2 DCLRE1B DDAH2 DDB1 DDC DDR1 DDX39B DDX4 DEF6 DEPDC5 DEPTOR DEXI DFFB DGKA DGKH DGKQ DHX16 DHX58 DIP2C DKC1 DKK3 DNAH2 DNAI1 DNMT3A DOC2A DOK6 DPP4 DRP2 DSTYK DUS2 DXO DYNC1H1 E2F4 EDEM2 EED EFCAB5 EFR3B EGFL8 EHMT2 EIF3C EIF5A ELL ELMO3 ELOVL7 EOMES EPHA10 ERAP1 ERBB2 ERBB3 ERCC8 ERMP1 ERP29 ESRP2 ESYT1 ESYT2 ETS1 EXOC3L1 F8 FADS1 FAHD2B FAM120B FAM178B FAM216A FAM219A FANCE FANCG FBXO11 FDPS FER FERMT3 FGD2 FGF21 FHOD1 FIGNL1 FKBP5 FKBPL FKRP FLI1 FLOT1 FNIP2 FOSL2 FRMD4A FUNDC2 FUT1 FUT2 FYCO1 FYN GAB2 GAB3 GABBR1 GAD2 GADD45A GALNT16 GATA3 GBA1 GCA GDPD3 GIT1 GJC3 GK5 GLE1 GLI1 GLIS3 GLMN GLTP GNL1 GOLGB1 GOSR1 GPANK1 GPBP1L1 GPHA2 GPLD1 GPN3 GPR108 GPR137 GPR18 GPR183 GPR21 GPR4 GPR65 GPR84 GPSM3 GPX5 GPX6 GRB10 GRM4 GSDMA GSDMB GTF2H4 HAPLN2 HCN3 HDAC5 HDLBP HECTD4 HFE HHLA2 HIPK1 HIVEP1 HLA-A HLA-B HLA-C HLA-DMA HLA-DMB HLA-DOA HLA-DOB HLA-DPA1 HLA-DPB1 HLA-DQA1 HLA-DQA2 HLA-DQB1 HLA-DQB2 HLA-DRA HLA-DRB1 HLA-DRB5 HLA-E HLA-F HLA-G HMGA1 HMGN4 HNF1B HORMAD2 HOXA11 HOXA2 HSD17B8 HSPA1A HSPA1B HSPA1L HSPA4 HVCN1 ICAM1 ICAM3 ICAM5 ICE2 ICOS IDUA IER3 IFRD2 IGF2 IGF2BP2 IGSF23 IKZF4 IL10 IL15RA IL19 IL2 IL21 IL27 IL27RA IL2RA IL2RB IL4R IL6 IL6R IL7R ILK INHBE INPP5B INS IP6K3 IQGAP3 IRF1 IRF4 IST1 ISYNA1 ITGA7 ITGAL ITGB1 ITGB7 ITGB8 ITK ITPKA ITPR3 IZUMO1 JAG1 JAK1 JAZF1 KANSL1 KAT2A KCNH7 KCNRG KEAP1 KHDRBS3 KIAA0319 KIAA0319L KIF14 KIF5A KIFC1 KLF12 KLF16 KLF2 KLF3 KLHL26 KLHL27 KLRG1 KRT222 LAMP3 LAT LEKR1 LEMD2 LEMD3 LHFPL5 LIF LIN28A LMAN2 LMO7 LOXL2 LRRC2 LRRC32 LRRC36 LRRC3C LRRC46 LSM2 LSM4 LST1 LTA LTB LTK LY6G5B LY6G5C LY6G6C LY6G6D LY6G6F LY6K LYAR LZTFL1 M6PR MADCAM1 MAGI3 MAMSTR MAN1A2 MANEAL MANSC4 MAPK3 MAPKAPK2 MAPKAPK5 MAPT MAST2 MATCAP1 MBD3 MCCD1 MDC1 MED15 MED24 MGAT4A MICA MICB MIEN1 MKRN2 MLN MMACHC MMEL1 MND1 MOG MORF4L1 MOV10 MPP1 MPP3 MPZL3 MRC1 MRM1 MRPL24 MRPL51 MRPS18B MRS2 MSH5 MSH6 MTF1 MTMR3 MUC1 MUC21 MUC22 MXD3 MYBPH MYH7B MYL12B MYL2 MYL6B MYO1G MYO9B NAA25 NAA38 NAB2 NABP2 NARS2 NASP NCAPD2 NCDN NCOA1 NCR3 NDFIP1 NDUFAF2 NDUFV3 NEIL2 NELFE NEURL4 NEUROD2 NF2 NFATC2 NFATC2IP NFATC3 NFE2L1 NFKB1 NFKBIL1 NIF3L1 NIPSNAP1 NKAPL NKD1 NKX2-3 NMNAT1 NOA1 NOL3 NOTCH2 NOTCH4 NPIPB6 NPIPB8 NR0B2 NR4A3 NRM NRROS NSF NSL1 NSRP1 NTN5 NUB1 NUCKS1 NUPR1 ODF2 OLFML3 OR10C1 OR11A1 OR12D2 OR12D3 OR14J1 OR2B3 OR2H1 OR2H2 OR2J2 OR2J3 OR5V1 ORMDL3 OSBP2 OSMR P2RY12 PA2G4 PACSIN1 PAFAH1B2 PBX2 PCSK7 PDCD1LG2 PDE4A PDE8A PEAK1 PEX13 PFDN6 PFKFB3 PFKL PGAP3 PGBD1 PGM1 PHACTR4 PHC1 PHF1 PHF19 PHLPP2 PHTF1 PIK3R3 PKD1L3 PKLR PLA2G15 PLCB3 PLCE1 PLEKHA1 PLEKHG4 PLEKHM1 PLGRKT PMEL PNKD PNMT PNPO PNPT1 POLR3H POM121L2 POU5F1 PPARD PPHLN1 PPIL2 PPIL3 PPM1B PPP1CC PPP1R10 PPP1R11 PPP1R14B PPP1R18 PPP1R1B PPT2 PRCC PRDX5 PRF1 PRKAR2A PRKCQ PRKD2 PRM3 PRMT7 PROCR PRR15L PRR3 PRRC2A PRRT1 PRSS16 PSCA PSMB8 PSMB9 PSMD3 PSORS1C1 PSORS1C2 PTK2 PTPN11 PTPN2 PTPN22 PTPRC PTRHD1 PUS10 RAB14 RAB33A RAB38 RAB5B RAB5C RABEP2 RABGAP1 RAC1 RAC2 RAD51B RAD9B RAF1 RALB RANGAP1 RARB RASD1 RASGRP1 RASIP1 RAVER1 RAVER2 RBM17 RBMS2 RC3H2 RCC1 RCOR3 RDH5 RER1 REST REXO1 RGL2 RGS14 RHOC RHOH RIC1 RIN3 RING1 RIOK1 RMI2 RND3 RNF19A RNF39 RNF41 RNF5 RNLS RORC RPAP2 RPL10A RPL3 RPL6 RPP21 RPS10 RPS18 RPS26 RPS6KA1 RPS6KA4 RREB1 RRP12 RSAD2 RSBN1 RSPH1 RTP3 RUNDC3A RUNX3 RXRB S1PR2 SACK1E SALL4 SANBR SAPCD1 SBK1 SCAF11 SCAMP3 SCAMP5 SCAND3 SCGN SCUBE3 SDF4 SEC11A SEC14L1 SELE SELL SESN1 SF3A3 SFMBT1 SFN SFPQ SFRP5 SFTA2 SH2B1 SH2B3 SH2D2A SHE SHOC2 SIGLEC10 SIK3 SIRPD SIRPG SKAP1 SKAP2 SKIC2 SKIC8 SKIL SLC11A1 SLC12A3 SLC17A1 SLC17A2 SLC17A3 SLC17A4 SLC1A2 SLC1A5 SLC22A4 SLC22A5 SLC25A37 SLC25A39 SLC26A1 SLC26A9 SLC37A1 SLC38A12 SLC39A13 SLC39A6 SLC39A7 SLC43A3 SLC44A4 SLC45A3 SLC61A1 SLC6A4 SLC7A6 SLC7A6OS SLC9A5 SLIT3 SLX4IP SMAD7 SMARCC2 SMARCE1 SNX11 SOCS1 SP2 SP3 SP6 SPAG1 SPAG17 SPATA33 SPIB SPNS1 SPPL2C SPRN SPRYD3 SPRYD7 SPTBN1 SRCAP SRPK1 SSBP4 SSH2 SSTR3 ST3GAL6 ST7L STAG3 STAT3 STAT4 STH STIM2 STOML2 STRBP STRN4 SUFU SULT1A1 SULT1A2 SUOX SYNGAP1 SYT6 TAF10 TAF7L TAP1 TAP2 TAPBP TAPBPL TAT TATDN3 TBC1D4 TCF19 TCTN1 TDP2 TDRD10 TEF TFDP2 TFF1 TGFBRAP1 TH THADA THBS3 THOC5 THY1 TM9SF2 TM9SF3 TMBIM1 TMEM101 TMEM116 TMEM131 TMEM170A TMEM175 TMEM178B TMEM221 TMEM25 TMEM69 TMPRSS3 TNF TNFRSF11B TNFRSF4 TNFSF4 TNP2 TNXB TOX TPMT TPP1 TPPP3 TRADD TRAF1 TRAF5 TRAFD1 TRHR TRIM10 TRIM13 TRIM15 TRIM26 TRIM27 TRIM31 TRIM38 TRIM39 TRIM40 TRIM41 TRIM47 TRIM8 TRPC4AP TRPM7 TSEN2 TSPAN32 TTLL6 TTYH1 TUBB TUFM TYK2 UBAC2 UBASH3A UBASH3B UBD UBE2E3 UBE2G1 UBE2H UBE2L3 UBE4A UBXN11 UGT3A1 UHMK1 UMOD UPF2 UQCC2 UQCR10 USHBP1 USP34 USP35 USP40 USP47 USP50 UTP20 VAMP1 VARS2 VCP VPS37C VPS52 VPS9D1 VWA7 WBP2 WDR46 WDR87 WFS1 WHR1 WNT2 WNT2B WNT3 WNT7B YIPF4 YPEL1 YTHDC2 YY1AP1 ZBTB12 ZBTB22 ZBTB26 ZBTB6 ZBTB9 ZC3H6 ZC3H7B ZC3H8 ZDHHC1 ZEB1 ZFP36L1 ZFP36L2 ZFP57 ZFYVE27 ZGLP1 ZKSCAN3 ZKSCAN4 ZKSCAN8 ZMAT5 ZMIZ1 ZMYM4 ZNF112 ZNF165 ZNF184 ZNF19 ZNF233 ZNF280C ZNF311 ZNF322 ZNF354B ZNF391 ZNF394 ZNF511 ZNF527 ZNF569 ZNF570 ZNF573 ZNF592 ZNF683 ZNF740 ZNF76 ZNF793 ZNF821 ZPBP2 ZSCAN12 ZSCAN16 ZSCAN23 ZSCAN26 ZSCAN31 ZSCAN9 ZZEF1

Column: mmc8.xlsx-S7_Pan_autoimmune_GWAS-Table_S7_Pan-autoimmune_GWAS_genes_PAGGs
Caption: conditions—Crohn’s disease, ulcerative colitis, and irritable bowel syndrome—and designated these pan-autoimmune GWAS genes (PAGGs; **Table S7**)  Table S7. Pan-autoimmune GWAS genes (PAGGs), related to Figure 1We used T1DKP to generate a list of 105 genes that had at least one significant GWAS association with T1D and three other autoimmune conditions: Crohn’s disease, ulcerative colitis and irritable bowel syndrome and designated these pan-autoimmune GWAS genes (PAGGs). PAGGs were ranked by the average rank of the p-value for their association with each condition
Genes (105): ACTR1A ADAD1 ADCY3 AGER AGPAT1 AIF1 APOBR ARL3 ASCC2 ATAT1 ATF6B ATP2A1 ATP6V0A1 ATP6V1G2 ATXN2L BACH2 BATF3 BLTP1 BTNL2 C2 CCHCR1 CD6 CDSN CENPO CFB CLN3 CYP21A2 DDR1 DDX39B DXO EGFL8 EHMT2 GPANK1 GPSM3 HLA-B HLA-DOA HLA-DOB HLA-DQA1 HLA-DQA2 HLA-DQB1 HLA-DQB2 HLA-DRA HORMAD2 HSPA1A HSPA1B HSPA1L HSPD1 IL27 IL2RA ITGB8 LSM2 LST1 LTA LY6G5C MICA MICB MSH5 MTMR3 MUC22 NCOA1 NCR3 NELFE NFKBIL1 NOTCH4 NR4A1 P4HA2 PBX2 PDE4A PDLIM4 PLCG2 PLCL1 PLEKHA1 POU5F1 PPT2 PRRC2A PSMB9 PSORS1C1 PSORS1C2 RABEP2 RFTN2 RPL3 SAPCD1 SH2B1 SKIC2 SLC22A5 SOCS1 STAT3 SUFU SULT1A1 SULT1A2 TAP2 TCF19 THBS3 TNP2 TNXB TRIM8 TRIP6 TUFM UQCR10 VWA7 WHR1 ZBTB12 ZFP36L2 ZMAT5 ZPBP2
